Paper: PMC6396878
Source: Rummagene, which extracts columns of genes from supplementary tables. Genes are given as human symbols even where the study used another organism, and not in the table's order.

Column: v1.xml-Table_3-Biomarker
Genes (7): BDNF, CRP, EDN1, ENO2, IL6, UCHL1, VEGFA
